Gene lists read by software from the paper's tables and supplementary files (Rummagene). Names were converted to human gene symbols, whatever the organism studied; row order is not kept.

Genes (249): AKT3 GNA11 E2F3 NKX2-1 TLX1 MTOR DCUN1D1 CTLA4 NRAS GNA12 RAC1 FGF10 IRS2 RRAS TNFRSF17 CD276 CD74 ROS1 MYCN CTNNB1 SET JAK3 IKBKE WHR1 PAX3 BCL6 STAT6 IL7R IDH1 XPO1 HGF CARD11 CDC42 XIAP NCOA3 CD79A FGFR2 BCL9 NSD2 DNM2 DEK DNMT1 EWSR1 CDK6 RUNX1T1 ESR1 IGF1 KDM5A SHOC2 PIK3CD AURKB H1-4 SOS1 ETV1 GNAQ SS18 EIF4E MCL1 SF3B1 BTK DDR2 CCND3 CRLF2 NCSTN FGF19 FLI1 ERBB4 PDGFB TLX3 MET PPARG CSF3R ETV4 FGFR1 GSK3B PAX7 MN1 NTRK2 XBP1 IRS1 KDR U2AF1 CRKL TAL1 PDGFRA MSI2 PGR MAP2K2 RET RHOA DOT1L SETBP1 COP1 PDCD1 JUN IDH2 ABL2 H3-3A EGFR ATIC BCL2 RAB35 KIT AKT1 TOP1 EZH1 PIK3CB CCND2 STAT5B MEF2B ETV5 MAP3K14 MAPK3 RRAGC MYCL PDK1 HIF1A NUP98 SRC GNAS RAC2 MDM4 BCL3 LMO2 SMYD3 PIK3CA MAFB PAK5 ERBB3 FGFR4 ATF1 ALK CD274 WWTR1 NR4A3 CD79B RPTOR CDK4 HRAS ACVR1 ERG NUF2 UBR5 PLCG1 PDGFRB PIK3CG HDAC1 GREM1 MST1R CXCR4 FGF3 CYSLTR2 EGFL7 MYD88 RPS6KA4 CDK8 ARAF ICOSLG MAP2K1 FGFR3 HMGA1 LEF1 TCL1A PTPN11 HMGA2 PRKCI RRAS2 STAT3 STAT5A AURKA AR CD70 MPL SYK HSP90AA1 H2AC17 MAP3K13 ERBB2 INSR SOX2 FGF6 NT5C2 HDAC7 FGF23 MECOM CCND1 YES1 TBL1XR1 REL RPS6KB2 RICTOR BRAF BCR PPM1D RHEB TFE3 NTRK1 JAK2 TSHR TYK2 MLLT3 NUP214 YAP1 KRAS FLT4 COL1A1 USP8 EMSY ABL1 LYN ELL PDCD1LG2 BRD4 MAPK1 MDM2 ZNF217 AKT2 EIF4A2 TERT GLI1 IGF1R AXL MLLT10 PLCG2 PAK1 FYN RAF1 FLT3 GNB1 LMO1 SGK1 FGF4 FUS SMO RIT1 CALR CCNE1 MYC NTRK3 IRF4 ELF4 VEGFA LCK MSI1 MYB NFE2L2 FLT1 AFF4 IGF2
Column: 41467_2024_55481_MOESM5_ESM.xlsx-Sheet1-Supplementary_Data_2_Oncogenes_defined_based_on_the_cancer_gene_list_from_the_OncoKB_database

Paper: PMC11707192
